Paper: PMC10914733
Source: Rummagene, which extracts columns of genes from supplementary tables. Genes are given as human symbols even where the study used another organism, and not in the table's order.

Column: 41467_2024_46075_MOESM1_ESM.pdf-0-Label
Genes (18): BBS9, C12orf57, C2, C3, C4A, C5, C6, C7, C9, CD82, CKLF, NUCLEOLIN, PLAC8, POLR3F, POLR3G, POLR3H, SUPT20H, TBL1XR1
